Paper: PMC3625516
Gene lists read by software from the paper's tables and supplementary files (Rummagene). Names were converted to human gene symbols, whatever the organism studied; row order is not kept.

Column: v1.xml-Table_1-Gene
Genes (6): GRTP1 ETS1 SNAI1 SFN CBS RGS2

Column: v1.xml-Table_2-Up-Regulated_Genes_p_0_05
Genes (35): CDKN1A CBS SP5 TNS3 SFN LAMA3 PPP1R15A CEACAM6 CDH13 FOXF2 GADD45A RGS2 SNAI2 SFRP5 TNFRSF12A PLAAT3 MYB PIN1 CD99L2 CXCL8 DKK1 PCDH19 GRTP1 HSPA1A TNFRSF4 ITGB4 FOXO3 ANXA1 JAG2 LAMB3 MAP2K5 ETS1 TNFRSF14 LAMC2 FOXD1

Column: v1.xml-Table_3-Up-Regulated_Genes_p_0_05
Genes (13): FOXL2 SFRP5 CEBPB ANXA1 RGS2 SNAI2 CEACAM6 WT1 CXCL8 HSPA12A PLAAT3 PPP1R14C TNFRSF4
